Paper: PMC12474279
Gene lists read by software from the paper's tables and supplementary files (Rummagene). Names were converted to human gene symbols, whatever the organism studied; row order is not kept.

Column: toxins-17-00470.nxml-Table_1-Gene
Genes (7): CCN1, GDF15, HAVCR1, IL18, LCN2, PAPPA2, SEMA3F
